Paper: PMC12315072
Source: Rummagene, which extracts columns of genes from supplementary tables. Genes are given as human symbols even where the study used another organism, and not in the table's order.

Column: BJO-132-1364-s001.docx-4-
Genes (16): PSMD1, RPS13, RPS15, RPS16, RPS17, RPS18, RPS19, RPS20, RPS21, RPS23, RPS24, RPS25, RPS26, RPS27, RPS28, RPS5

Column: BJO-132-1364-s001.docx-5-
Genes (18): FAU, PSMD1, RPS13, RPS15, RPS16, RPS17, RPS18, RPS19, RPS20, RPS21, RPS23, RPS24, RPS25, RPS26, RPS27, RPS28, RPS29, RPS5
